Paper: PMC9199498
Gene lists read by software from the paper's tables and supplementary files (Rummagene). Names were converted to human gene symbols, whatever the organism studied; row order is not kept.

Column: v1.xml-Table_1-Gene
Genes (30): ANGPT1 ANGPT2 C1QB CCL1 CCL19 CCR1 CCR5 CD33 COL3A1 F13A1 FAP FN1 GPR183 IL12RB2 IL1B IL21R ITGAM JAM3 NLRP3 OSM PTGS2 RORC S100A8 SERPING1 SPP1 THBD TLR2 TNFSF10 XCL1 ZAP70
